Paper: PMC9775567
Source: Rummagene, which extracts columns of genes from supplementary tables. Genes are given as human symbols even where the study used another organism, and not in the table's order.

Column: biomolecules-12-01837.nxml--CDK2_49
Caption: was connected to CREB1, while ATF3 was connected to JUNB, JUN, ATF2, and CEBPG (**Table 2**)  Transcriptional regulatory network interaction list. Connectivity value is included in parentheses next to each regulatory gene and represents the number of node connections associated with each regulatory geneCEBPEDDIT3ATF2ATF7BATFBATF3CEBPAATF3ATF5MAFKDBPFOSFOSL1NFIL3JUN
Genes (38): BIRC5, BRCA1, CCNA1, CCNB1, CCNB2, CCND1, CCND3, CCNE2, CDC20, CDC25A, CDC45, CDC6, CDC7, CDK1, CDK6, CDKN1A, CDKN3, CDT1, CKS1B, CKS2, DBF4, GMNN, HMGA1, HMGB2, LMNB1, MCM2, MCM3, MCM4, MCM6, MCM7, MYBL2, ORC1, ORC2, PA2G4, PAICS, PCNA, RPA1, TUBG1

Column: biomolecules-12-01837.nxml--PCNA_40
Genes (36): BARD1, CCNB2, CCND1, CCND3, CDK1, CDK4, CDK6, CDKN1A, CDKN2A, CHEK1, CHTF18, DNMT1, DSCC1, HUS1, L3MBTL1, LIG1, MLH1, MSH2, MSH3, MSH6, PMS2, POLD1, POLD2, POLD3, POLE, RAD9A, RFC2, RFC3, RPA1, RPA2, RPA3, TIMELESS, TOP2A, TP53, UNG, USP1

Column: biomolecules-12-01837.nxml--RPA1_39; biomolecules-12-01837.nxml--CDK1_35
Genes (35): ATR, BRCA1, CCNA1, CCNB1, CDC5L, CDK1, CDK2, CHTF18, EXOSC8, HUS1, MCM2, MCM4, MCM6, MCM7, MSH2, MSH3, MSH6, NOP56, ORC6, PAN2, PCNA, POLD1, RAD9A, RFC2, RFC3, RPA2, RPA3, SMC4, SNRPB, TIPIN, TK1, TMPO, TOP2A, TP53, UNG

Column: biomolecules-12-01837.nxml--BRCA1_32
Genes (32): ATR, AURKA, BARD1, CCNA1, CCNB1, CCND1, CDK1, CDK2, CDK4, CDKN2A, CHEK1, CHEK2, DBF4, DDX39A, EZH2, H2AX, HMMR, MLH1, MSH2, MSH3, MSH6, MYC, ORC2, ORC3, RBBP7, RFC2, RPA1, TOP2A, TP53, TUBB, TUBG1, UBE2T

Column: biomolecules-12-01837.nxml--MCM2_32
Genes (32): ASF1B, ATR, CCNA1, CCNB2, CCND1, CDC45, CDC6, CDC7, CDK2, CDK4, CDK6, CDKN2A, CKS2, DBF4, GINS3, L3MBTL1, MCM10, MCM3, MCM4, MCM5, MCM6, MCM7, MMS22L, ORC1, ORC2, ORC4, ORC5, ORC6, PLK1, RPA1, RPA2, RPA3

Column: biomolecules-12-01837.nxml--JUN_39
Genes (14): ATF3, ATF7, BATF3, CTNNB1, DBP, DDIT3, GCLM, HDAC9, HSP90AA1, IKBKB, NFYA, POU2F1, SMAD4, TRAF2

Column: biomolecules-12-01837.nxml--MYC_37
Genes (37): ACOT8, ADNP, CCT6A, CDK6, CEBPA, CREB1, CTNNB1, CXCR4, ERCC3, ETV3, FOSL1, GCDH, GSK3B, HIF1A, HSP90AA1, HSPD1, HSPH1, IDH3B, IDH3G, JUN, KDM5B, LGALS1, NFYC, NMI, NUP205, PIM1, PLK1, PTPN11, RBPJ, RUNX1, SERPINH1, SMARCC1, SSR1, TCF12, TOP2A, ZNF121, ZNF281

Column: biomolecules-12-01837.nxml--TERF1_20
Genes (19): ACAT2, ACLY, ALDOA, CASP7, DDX39A, ENO2, FOXJ3, GAPDH, HMOX1, HSPH1, LDHA, MCM2, MVK, NR4A1, PLOD2, TBPL1, TPI1, WARS1, ZNF281

Column: biomolecules-12-01837.nxml--ATF2_29
Genes (29): ACADVL, ALDOA, ATF3, ATF7, BACH1, BATF, BATF3, CANX, CD44, CEBPA, CEBPG, CTNNB1, DDIT3, DLD, ETS1, FOS, FOSL1, GAPDH, HSP90AA1, HSPD1, HSPH1, JUN, JUNB, LDHA, NFYA, S100A10, SERPINH1, SMAD4, TPI1

Column: biomolecules-12-01837.nxml--NR3C1_15
Genes (15): CEBPA, CLU, CREB1, ETS1, FOS, HSPD1, JUN, KMT2A, MAFF, MVP, NR3C2, NR4A1, POU2F1, RARA, SMARCC1

Column: biomolecules-12-01837.nxml--JUNB_15
Genes (15): ATF2, ATF3, ATF7, BATF, BATF3, CCL2, DDIT3, ETS1, FOS, FOSL1, JUN, MAFG, MAFK, SAT1, SMAD4

Column: biomolecules-12-01837.nxml--CREB1_16
Genes (16): ATF7, DLD, DR1, ETS1, FOS, JUN, MTF2, MYC, NFIL3, NR3C1, POU2F1, RFX3, SREBF2, ZNF436, ZNF451, ZNF92

Column: biomolecules-12-01837.nxml--CEBPG_15
Genes (15): ATF2, ATF3, ATF5, ATF7, BATF, BATF3, CEBPA, CEBPE, DBP, DDIT3, FOS, FOSL1, JUN, MAFK, NFIL3
